Gene lists read by software from the paper's tables and supplementary files (Rummagene). Names were converted to human gene symbols, whatever the organism studied; row order is not kept.

Genes (100): ABT1, ADAM15, ALPL, ANGPTL3, ARHGAP9, ARHGEF25, ATG4C, ATOH8, ATP23, BLK, BMPR2, BTN2A1, BTN3A2, CAPG, CARF, CLDN23, COXFA4L2, DCDC1, DOCK7, EBPL, EEF1AKMT3, EFNA1, EFNA3, ERI1, FAM117B, FAM167A, FAM47E-STBD1, FTO, GBA1, GGCX, GLI1, GNLY, H1-6, H2AC1, H2BC1, H2BC12, H2BC5, H4C2, H4C8, HFE, HIBADH, HMGN4, HOXA4, ICA1L, IL20RB, LRATD2, MAT2A, MFHAS1, MIER1, MSL2, MSRA, MTX1, MUC1, NAAA, NBEAL1, NBPF3, NUDT17, P4HA2, PBXIP1, PCCB, PDILT, PIP4K2C, PKD2, POU5F1B, PPP2R3A, PRSS16, PTGER4, R3HDM2, RAP1GAP, RBMS2, RCBTB1, RETSAT, RNF181, SCAMP3, SCARB2, SEMA4A, SHROOM3, SLC17A1, SLC17A2, SLC17A3, SLC17A4, SLC22A5, SLC35G5, SLC50A1, SPP1, STAC3, SUMO1, SYT11, TAX1BP1, TCF7L1, THBS3, TMEM150A, TRIM38, TTC33, USP1, USP39, VAMP5, VAMP8, WDR12, XKR6
Column: Table_1.xlsx-Table_S5-Symbol

Genes (100): ABT1, ADAM15, ALPL, ANGPTL3, ARHGAP9, ARHGEF25, ATG4C, ATOH8, ATP23, BLK, BMPR2, BTN2A1, BTN3A2, CAPG, CARF, CLDN23, COXFA4L2, DCDC1, DOCK7, EBPL, EEF1AKMT3, EFNA1, EFNA3, ERI1, FAM117B, FAM167A, FAM47E-STBD1, FTO, GBA1, GGCX, GLI1, GNLY, H1-6, H2AC1, H2BC1, H2BC12, H2BC5, H4C8, HFE, HIBADH, HMGN4, HOXA4, ICA1L, IL20RB, LRATD2, MARS1, MAT2A, MFHAS1, MIER1, MSL2, MSRA, MTX1, MUC1, NAAA, NBEAL1, NBPF3, NUDT17, P4HA2, PBXIP1, PCCB, PDILT, PIP4K2C, PKD2, POU5F1B, PPP2R3A, PRSS16, PTGER4, R3HDM2, RAP1GAP, RBMS2, RCBTB1, RETSAT, RNF181, SCAMP3, SCARB2, SEMA4A, SHROOM3, SLC17A1, SLC17A2, SLC17A3, SLC17A4, SLC22A5, SLC35G5, SLC50A1, SPP1, STAC3, SUMO1, SYT11, TAX1BP1, TCF7L1, THBS3, TMEM150A, TRIM38, TTC33, USP1, USP39, VAMP5, VAMP8, WDR12, XKR6
Column: Table_1.xlsx-Table_S5-ensg

Genes (31): ADAM15, ANGPTL3, CARF, DOCK7, EFNA1, EFNA3, EFNA4-EFNA3, FTO, H2AC1, H2BC1, HFE, HIBADH, ICA1L, MIER1, MSRA, NUDT17, P4HA2, PDILT, PPP2R3A, SLC17A1, SLC17A2, SLC17A3, SLC17A4, SLC22A5, SLC50A1, TRIM38, TTC33, USP1, VAMP8, WDR12, XKR6
Column: Table_1.xlsx-Table_S6-GENE

Genes (31): ADAM15, ANGPTL3, CARF, DOCK7, EFNA1, EFNA3, FTO, H2AC1, H2BC1, H4C2, HFE, HIBADH, ICA1L, MIER1, MSRA, NUDT17, P4HA2, PDILT, PPP2R3A, SLC17A1, SLC17A2, SLC17A3, SLC17A4, SLC22A5, SLC50A1, TRIM38, TTC33, USP1, VAMP8, WDR12, XKR6
Column: Table_1.xlsx-Table_S6-SYMBOL

Genes (99): ABT1, ADAM15, ALPL, ANGPTL3, ARHGAP9, ARHGEF25, ATG4C, ATOH8, ATP23, BLK, BMPR2, BTN2A1, BTN3A2, CAPG, CARF, CLDN23, COXFA4L2, DCDC1, DOCK7, EBPL, EEF1AKMT3, EFNA1, EFNA3, ERI1, FAM117B, FAM167A, FTO, GBA1, GGCX, GLI1, GNLY, H1-6, H2AC1, H2BC1, H2BC12, H2BC5, H4C8, HFE, HIBADH, HMGN4, HOXA4, ICA1L, IL20RB, LRATD2, MARS1, MAT2A, MFHAS1, MIER1, MSL2, MSRA, MTX1, MUC1, NAAA, NBEAL1, NBPF3, NUDT17, P4HA2, PBXIP1, PCCB, PDILT, PIP4K2C, PKD2, POU5F1B, PPP2R3A, PRSS16, PTGER4, R3HDM2, RAP1GAP, RBMS2, RCBTB1, RETSAT, RNF181, SCAMP3, SCARB2, SEMA4A, SHROOM3, SLC17A1, SLC17A2, SLC17A3, SLC17A4, SLC22A5, SLC35G5, SLC50A1, SPP1, STAC3, SUMO1, SYT11, TAX1BP1, TCF7L1, THBS3, TMEM150A, TRIM38, TTC33, USP1, USP39, VAMP5, VAMP8, WDR12, XKR6
Column: Table_1.xlsx-Table_S7-ensg

Genes (98): ABT1, ADAM15, ALPL, ANGPTL3, ARHGAP9, ARHGEF25, ATG4C, ATOH8, ATP23, BLK, BMPR2, BTN2A1, BTN3A2, CAPG, CARF, CLDN23, COXFA4L2, DCDC1, DOCK7, EBPL, EEF1AKMT3, EFNA1, EFNA3, ERI1, FAM117B, FAM167A, FTO, GBA1, GGCX, GLI1, GNLY, H1-6, H2AC1, H2BC1, H2BC12, H2BC5, H4C8, HFE, HIBADH, HMGN4, HOXA4, ICA1L, IL20RB, LRATD2, MAT2A, MFHAS1, MIER1, MSL2, MSRA, MTX1, MUC1, NAAA, NBEAL1, NBPF3, NUDT17, P4HA2, PBXIP1, PCCB, PDILT, PIP4K2C, PKD2, POU5F1B, PPP2R3A, PRSS16, PTGER4, R3HDM2, RAP1GAP, RBMS2, RCBTB1, RETSAT, RNF181, SCAMP3, SCARB2, SEMA4A, SHROOM3, SLC17A1, SLC17A2, SLC17A3, SLC17A4, SLC22A5, SLC35G5, SLC50A1, SPP1, STAC3, SUMO1, SYT11, TAX1BP1, TCF7L1, THBS3, TMEM150A, TRIM38, TTC33, USP1, USP39, VAMP5, VAMP8, WDR12, XKR6
Column: Table_1.xlsx-Table_S7-symbol

Paper: PMC11288879
